Paper: PMC8649343
Gene lists read by software from the paper's tables and supplementary files (Rummagene). Names were converted to human gene symbols, whatever the organism studied; row order is not kept.

Column: JCLA-35-e24003.nxml--Gene_symbol
Caption: cases and performed a human circRNA microarray analysis with significant throughput. A total of 543**1**  Top 10 upregulated and top 10 downregulated circRNAsETFACORO1CHPS5ARPP21TIMM10BKIF22NF1ACOX1URB2ADAMTS17ELLANXA2G6PD
Genes (13): TIMM10B, ANXA2, ACOX1, ADAMTS17, NF1, URB2, ARPP21, CORO1C, G6PD, KIF22, HPS5, ELL, ETFA
